Paper: PMC11793774 (part 18 of 25)
Gene lists read by software from the paper's tables and supplementary files (Rummagene). Names were converted to human gene symbols, whatever the organism studied; row order is not kept.

Column: ppat.1012456.s012.xlsx-Mast-Unnamed_0
Genes (1964): TMEM154, ATP5F1E, BMS1, PPP1R15A, AKR1A1, ECE1, GPS1, CD38, ARL15, RAB1B, GCC2, FNIP2, TIMM23, TRDMT1, GOLGA2, CRY2, COMT, PARK7, NCOA5, PSMD9, NFKBIA, STAM2, ERICH1, TAF10, ATP5MC1, MICU2, AHCYL2, GOLGB1, TPD52L2, RNF6, COX5A, TMED5, OAZ1, PTMS, INTS4, BTN2A2, MT-ATP6, RTRAF, IL5, YEATS2, ACP5, ZNF654, MT-CO2, PTP4A2, NR4A3, PRKCB, MED8, ASF1A, SSH3, TP53BP2, PIP5K1A, EFHD2, IGBP1, SPG7, USPL1, OCIAD1, SAV1, WIPF1, RHOG, RPL22, WAPL, VAMP4, RPS21, SAAL1, ADIRF, PLEKHA1, NFE2L2, FMNL2, TENT5A, ZNF789, MYO1C, CNRIP1, SND1, DDIT3, MT-CYB, ATP2A2, TNIP2, PSMD2, PRDM8, GPD2, ORAI2, IL5RA, XYLT1, PLAGL1, POLR3K, ATXN7L1, TRIM65, COPA, DNAJB14, ARSD, BTF3L4, MED15, BMPR2, POLR2F, TRIM38, SLC71A2, METTL15, TLK2, SMIM13, RRAGA, TPRA1, PCYT2, KALRN, KEAP1, FOSL2, UQCRQ, ETV5, GRAMD1A, SH3GL1, FHIP2A, SPN, TBC1D2B, AMZ2, SIN3B, PRELID1, APMAP, JADE1, ELP2, PLEC, MTA1, SF3B1, NFATC1, STK26, GOT1, TAMALIN, CLASP2, PAFAH1B3, OXA1L, UBE2J2, PHLPP1, KLF6, RHOQ, SNRNP40, CTSL, FNBP1L, TCP11L2, SNRPG, LPAR1, MFF, TSG101, TRIB2, PSMA3, SCARF2, MFSD1, GARS1, RHOJ, SNRNP27, UBL3, PSTPIP2, TNFRSF1B, PNRC2, RPL31, ARRB2, PIP5K1B, TMEM219, KLF10, CENPO, SON, MINDY3, SRI, CHIC2, CAPZA1, ZBTB10, NPEPPS, DHRS7, UCHL5, CAT, CAMSAP1, TAX1BP3, SSBP3, ZNF292, UTRN, SRRT, EIF4G1, SWAP70, RAB2A, MTF2, BAG4, MTHFD2, AP5M1, UAP1, HOPX, AGPAT5, NOAZFP, PLEKHM3, TBC1D19, ATM, VPS35, PITPNA, DAAM1, CAPZB, ZFYVE16, RFX7, SPTSSA, UGP2, RRP36, NCOA4, FKBP2, VMP1, PJA2, MTMR3, PLIN2, HPGDS, BCAP29, CYBA, MEA1, ATRN, KIAA2013, SPOP, CENPC, PML, PRKACB, SRXN1, SDHB, ZBTB16, RNF130, SUZ12, AP3S1, LPXN, CHCHD10, MAPK6, SAMD4A, GSK3B, PAN3, MGST3, ATP1A1, EML2, MICAL1, PCNX1, KLHL18, DPEP2, FECH, TBC1D5, EP300, SSBP2, CKS2, SPNS1, NDUFB7, PLXNA2, NANS, SUB1, EIF1B, AGAP1, DERL1, EXOC7, SRFBP1, ROBO2, NAA15, TTC28, GLRX2, DCP2, TMEM230, CLIC4, CFLAR, TMEM18, KDM3B, COX7B, ARHGAP1, TAF9, RASGEF1B, CD48, NRDC, NUP35, TESK2, PLEKHG2, FBXL3, PCTP, PPM1B, ATRNL1, TATDN1, STIM2, ACER3, RILPL2, HS3ST5, TPI1, SRPK2, TNFRSF8, CHRM3, COX19, SLC43A1, MGST2, EZR, PCMTD1, XAB2, ACSBG1, ARL4C, ARHGAP25, TRERF1, VTA1, IRF2, TUBGCP2, SETDB1, EIF2A, SLBP, NEU1, COPS3, UCP2, SUPT20H, ARIH1, FRMD4B, EAPP, USP24, UBE3A, DDB1, CCNC, NICN1, CD44, OS9, GRN, RTN4, ATG16L2, ESF1, DIPK2A, CUTA, CDC5L, INPP5A, IER3, DYNC1I2, DAPK1, ARF4, TMX1, ADNP, GZF1, CIAO1, ADAM17, PSMA5, GLIPR2, CCDC9, PHF8, TPM4, POLR2I, CANX, ZMIZ2, TMCO4, PLEK, ZNF511, PAQR3, STX12, MED12L, CRYL1, LEPROTL1, WDR91, KLHDC4, P2RX4, TSC22D3, RALGAPA2, MCTP2, TNNC1, GNS, USP34, BOLA3, EXOSC7, NUP107, MYADM, DOT1L, TNRC6C, TMEM41A, PDCD5, PRCC, CD84, NXT1, EXT2, EFCAB11, GFM2, SAR1A, RPS24, CHMP4B, CPSF7, RABEP1, ZMYND8, P2RX1, AP1S3, USP22, RPAP2, AP2B1, AOPEP, EIF3G, SLC11A2, MSRB3, MT2A, ALPK2, VCL, RABGAP1, URI1, HNRNPR, IFIT2, TMEM134, ZNF521, DDX59, ZRANB2, TSN, BLVRB, SNTB1, NDUFA6, PLGRKT, TTYH3, FCRL5, ZNF514, C1QBP, USP39, GNG7, TAF4B, FNBP4, ZUP1, PSMB10, BEX1, PRKCA, AOAH, CXCL16, XRN2, LXN, PCF11, AHI1, NAALADL2, DDX18, CD74, TTC1, RDX, TGFBR1, ARL5B, STX10, PSENEN, LARP1, METTL14, RPL22L1, RNF44, ETS2, ANXA5, HINT2, LAMTOR5, SKA2, TTC39B, SPTY2D1, SCAMP2, GNAI3, SGF29, AMFR, EVI5, SDHC, ZSWIM6, NIBAN1, MAPK1IP1L, SLC25A30, HMGB1, KATNBL1, PGAP4, RHEX, PES1, NUDT3, ELOC, MDH2, DTWD1, MGP, DHX36, CLTC, YWHAG, UBE2F, ZPR1, OCRL, PRR13, SMIM14, MID1IP1, CPQ, RAN, IKZF2, ZNF407, OSTC, TFG, TMEM208, MRPL9, PDLIM1, FLI1, IFT88, OSGIN2, ROS1, PMAIP1, RARA, BMP2K, TAF15, REV1, ZNF189, RRP1, MLPH, TXN2, TASP1, RBM34, WASL, MSH6, HIKESHI, TNFRSF10B, METTL9, MMADHC, KRAS, OSGEP, CMTM3, DPH2, ANO1, SLC39A11, GAB2, ITGAV, PSMB5, SEC61G, MED25, NOSIP, HADHB, RPL19, STX5, ADCY3, CERS4, CREBL2, MAFF, ARFGEF2, APEX1, LSM6, COPB1, UBQLN1, ATP7A, BCLAF1, TBC1D17, KCNE3, ZNF528, ZNF28, PIM3, HERC3, STMP1, BAZ2A, ATXN2, PANK3, C1GALT1, EDEM3, SMPD1, MCM3AP, SZT2, EXOSC10, CNKSR3, ERGIC2, FCGR2B, SDAD1, RBM42, RAP1GDS1, HRH4, AFG3L2, POLDIP3, NTRK1, PEPD, PRDX1, LDHB, MRPL14, FKBP5, PDZD11, SESN3, TANGO6, RTF1, RWDD1, AGO2, PFDN6, MAP3K8, SNX9, HMGCS1, LSM7, KIAA1328, EFCC1, DOCK10, MTSS1, EED, CREBRF, ABCA1, RBBP6, TPSD1, GFUS, SLC17A5, VPS13C, FKBP1A, NFKBIE, BSCL2, PRKAG1, DPY19L2, DNAJC15, PSMB9, INTS11, AUH, CARMIL1, DENND4A, EIF4A3, SAMTOR, ATXN1, KCNK6, LAMP2, MED27, ULK4, ANKIB1, SH2D3C, WHRN, CAST, VAPA, PACS1, CTDNEP1, SINHCAF, CASC3, EHD1, WAC, COX7A2, SNRPE, CCND1, RRAD, AKAP7, ARIH2, MCUB, MT1E, LONRF1, TRAF3IP3, ATP6V0D1, SRSF2, NEDD9, MOB2, NR4A2, VMO1, DPM2, PIKFYVE, QTMAN, FAM50A, PGRMC1, PER1, CYP27A1, NDRG2, TMEM256, PVRIG, CD52, ASAH1, SPINT2, SLC44A2, HMBOX1, HEXD, DIP2B, RMP64, ZNF12, ZFHX3, EBNA1BP2, MTIF2, HOMER1, PARP2, ICAM1, SUMF1, TNIK, LDB1, MITF, RARS2, TOR1AIP1, MARCKSL1, CEP85, CPEB2, MICB, SACM1L, STAT4, PARVB, ARMCX3, PSMD7, RO60, INO80, LCP1, SEPTIN7, SPRED1, ZC3H10, DHRS9, IL1RAP, INSIG1, EGLN2, LRRC75B, MRPS14, TBCB, BRWD3, IBTK, TCF12, RNF5, MAPK8, SUPT7L, CDKN1C, SLMAP, CDC37L1, TBC1D23, CCDC47, DNLZ, VEGFA, SNX15, SAMD9L, MAPK14, TMTC4, SFTPC, NEK7, NEK1, USP33, LIMS1, ACSS1, MYRIP, TAB3, WWOX, MLEC, ABHD3, EXOC1, KIFBP, AGER, EGFL7, EXTL3, SP3, RPS9, PIAS1, LYL1, DNAJC3, OXSR1, PGK1, SEC61A1, UBN2, PRPS2, CMA1, KANSL1L, POLR1F, NCOA7, VPS35L, ZNF322, COPRS, KRCC1, LMF2, ARF1, ZDHHC14, FUNDC2, SEC61B, PCM1, TEP1, SDHAF3, CPT1A, CHD6, ARID1B, PSMB8, SNAP23, PSMA1, LZIC, MMP2, EIF3J, TSC22D1, DENND1A, SNX3, LILRA3, HECTD1, SREK1IP1, BNIP3L, HDAC4, HIC1, MEMO1, SEC23A, NECAP1, PICALM, SF3A3, FRY, CYRIB, HERC1, PRKN, DHX32, GPBP1L1, RPS23, TBC1D20, VIM, CD274, BAX, OTULINL, CST3, ERG, EPSTI1, NPM3, RSRC2, ANP32A, PTPN11, PHF1, MRPL40, GCFC2, TESPA1, EML4, CTBP1, DROSHA, MRPS6, BZW2, PTPN22, TVP23B, AKT1, RNASEH2C, MBP, DLD, TMEM126A, PIAS4, SLC25A51, GRAP2, CLNS1A, SART1, B3GALNT2, MAGEH1, TSPAN14, ENPP3, PHACTR1, RALB, MRPL10, SMARCA2, SYK, RAD23B, TNFAIP3, TADA3, ALCAM, ATF7, APLP2, RAB31, ATP9B, CPD, TCN2, MAF1, ATP6V0E1, NBAS, TNS3, PTPN6, PHF20, YJEFN3, MPST, SLC29A1, MAPKAPK2, ZEB2, SBF2, SERTAD1, CABIN1, ZNF331, PDCD6IP, TMEM248, ERO1A, REL, ABCC10, TTF1, CDK8, PHB2, RPS29, ABHD6, PLA2G4A, SORBS1, EPAS1, IRAG2, SOD2, GSTP1, ZFP36L2, RPS2, MINK1, HYI, SMYD3, BTK, SLC9A9, CNOT6L, CCM2, FMN1, ELOVL6, QRICH1, CSNK2A2, TACC1, DDX23, SAMSN1, SNX5, DNAJB4, KDM5B, TMED9, DACH1, SPCS2, PBX3, RCN2, UFSP2, PAK2, ACTN4, IL4R, KRT23, RHOB, SLC4A2, RAB21, CIAO2A, TPP2, RBM8A, SMCO4, GCH1, TCEA2, LAMTOR4, MRPS22, PDSS2, CHP1, DCUN1D5, PLEKHB2, B3GAT3, RPSA, ZFYVE27, F11R, ID2, APPL1, MBD1, TCEAL4, ZNF45, CD82, CINP, UBASH3B, ZFPM2, YARS1, TMEM91, MAP3K3, LRRC58, PCMT1, KMT5A, MGAT2, RBM6, DPAGT1, GPR65, RNF141, VPS29, SLC7A5, CDC40, SCML4, CDC42SE2, ENO1, ATG10, HNRNPA0, EPDR1, PTBP1, TXNIP, ZNHIT1, UBE2W, IL7, PAQR7, TIMP3, RAPGEF1, TBPL1, SEPTIN2, GIGYF2, ELOVL7, IL33R, LSM5, TPT1, ATXN2L, NAGK, RAB7A, AAK1, USP7, PRPF6, GPR137B, FNDC3A, IL18BP, MROH1, PPP1R2, IQGAP2, RIN3, GPX4, RBPMS, ZNF197, GLA, AK2, AIM2, ITGA9, E2F4, PLEKHA2, STK38, LTC4S, LYSMD3, NOTCH2, VTI1A, TRIP11, EIF3E, TICAM1, TRIM13, EI24, ARL4A, TBC1D14, HIBCH, SUPT3H, RNF213, ATP5PB, OSBPL8, TKT, RNF216, PTPN1, TINF2, SPG21, TET3, RPL28, RBMS1, TRIM72, YTHDC2, NKAPD1, NUMB, TRPM6, JUNB, VPS13A, CDS2, FER1L5, ALG6, GLRX, ENG, NICOL1, NRP1, HSPA8, PTP4A1, CCNL1, SPECC1, AGPS, GGA1, RSL24D1, FOCAD, RSBN1, SLC25A20, SASH3, ADGRE2, TMEM258, ALG3, UBE2Q1, CYLD, BHLHE40, ATP5MG, TWF2, CWC15, G3BP1, XPNPEP1, CSRNP1, ZFP36, FAM110A, PAM, NLGN1, ATXN7L3B, SSNA1, CERS6, RPS11, VAV3, NSD2, INTS3, AFDN, COPB2, SGSM2, DDX5, SKIC3, PAIP1, BCAS2, PDLIM2, KCNG2, CLK2, NSMCE1, NHERF1, GALK2, SNX4, DPP8, GLUL, SLIRP, TANK, IDH1, VPS45, OXR1, AIFM3, BMPR1A, ZNF326, FBXO8, GADD45B, P2RX7, ECPAS, AP5Z1, NUDT9, DCAF12, CYTIP, SLC25A6, LMO4, USP10, CACYBP, ZNRD2, KCNQ1, TAF8, CEMIP2, MRPL34, OSBPL11, TRAK1, CASP10, SFRP4, NAA38, H1-4, ELMO1, SH3KBP1, DSE, TSPYL2, ERH, STK24, JMJD1C, LAT2, PCBP1, PPP1R12A, ALKBH7, NRAS, CCL5, SCAF4, TMEM135, BRK1, CCND3, GALNT3, SLC43A3, ARB2A, FMO2, LPP, NAMPT, ZBED1, EDARADD, B2M, SPAG9, SMNDC1, ITGB3BP, MANEA, PLEKHM2, NMS, MIMS2, ENY2, STK17B, PSME1, SRP9, HOXB6, RBM7, AGA, SNX12, SEC24B, DLC1, HMGXB4, HEXB, MARCHF3, ABRACL, RAPGEF2, EID1, ALAS1, CLCN3, IDE, CCNH, EEF1A1, PGAP1, PREB, CEP85L, RASGRP4, PRPF31, SDHD, PRKAA1, PCDHGB5, IDH3B, ZSCAN18, USP8, GRIPAP1, FXYD5, IL2RA, NDUFV2, DDX6, SRP14, MRPL51, JAG2, IFI27, RC3H1, BCL7C, KDM6B, CD9, PAPSS1, SMARCE1, TMEM107, HPGD, ERCC6, SPTAN1, CNOT10, AGTPBP1, DENND4C, CCDC59, DPH1, PLEKHA5, PHRF1, RARS1, NXPE3, TMED10, GTF2F2, IFI6, TMEM106C, SLC25A13, EVI2B, LSM10, GTPBP8, SAMD12, PPP3CC, SIRT7, IRF1, NOP53, PYGL, ARHGEF12, ESYT2, TMEM176B, GMPR2, NFKBIB, ERC1, TNIP1, TRIP12, TRH, LAPTM4A, EEF2, ATF6B, ZC3HAV1, PDE3A, OSM, BEX2, BRD8, NCAPH, MBNL3, ANAPC13, ATP8B4, USP1, GTPBP2, PRIMPOL, ZSWIM4, TMEM87A, PHF11, EIF3F, ODF2, MIF, COX7A1, PLCG2, ASNSD1, MARK4, MT1X, HDGF, TLE2, RSRC1, AKAP13, SSR4, MCTP1, CD59, ZNF44, DYNC2I1, PDK4, SIN3A, RBM43, VPS13B, ELL, IL4, FAM76B, TOMM20, RPS20, NAV1, LCMT1, TAF1B, LARP7, AURKAIP1, RASA2, EHBP1L1, MORC3, CBFB, ARL14EP, TNFSF10, GGA2, XIAP, SYNJ2BP, ATF7IP, RBIS, DNAJA1, IL6ST, SMG6, ACOX1, CCNG1, LAX1, ARID5B, ADIPOR2, KLF3, AKAP1, PTGER3, ENPP4, MEIS2, PROS1, OSBPL9, DDX3X, LMAN1, PRKAG2, BTBD10, DIAPH1, KLHL9, RGS12, AFF1, ZNF609, TOMM22, ACTB, TLL1, MYO9B, ARHGEF3, PELI1, TMEM212, TASOR, EIF4G2, OGFR, UBALD2, CSRP1, UBA7, CUL2, STAT5B, KDELR2, DPY30, RPP14, PPP4R3A, PBX2, MNT, NOP58, CNST, GALC, TIPARP, MED11, WDR43, CHD4, PHPT1, NF1, CALCOCO2, PPP1R35, PLA2G6, PRDX2, CCDC97, SMAD7, CEBPD, NT5DC1, MBNL1, GALNS, ATG3, ZBTB14, AMD1, BIRC3, VPS54, ARMCX2, UTY, SGTA, PZP, MAD1L1, PIP4P1, PRSS16, NDUFA1, EZH2, MYL6, PRDX6, ITGB1, H1-0, ADAM9, YBX3, ROGDI, LAP3, FHOD1, GNG4, BLM, ADGRE5, RNGTT, PIP4K2B, PLK3, DDX24, ANXA4, RHEB, PDIA4, H1-10, HNRNPC, GPR141, KRIT1, CAVIN2, NIPSNAP3B, TIPE1, DDX1, PIK3AP1, TTC17, ACSL4, RAB8B, DNAJB2, BCAM, RUNX3, LGALS3, PLXND1, RSL1D1, SERPINI1, SLC52A2, SDF2L1, CNIH1, ETFB, IPO9, UBE3C, RMDN1, SLC2A3, USP30, MLF2, ZBTB48, NEDD4, CERS5, RNF7, CD2AP, ETNK1, SRP72, ST7, PAPOLA, POLR2E, UBE2D1, BCL2L1, CIZ1, NDUFB3, IKBKB, EMP3, N4BP2L2, DLST, SELENOK, RPL35, MRPL23, RPS12, DNAJC24, PDIA3, TRAF5, PSME2, ATP10A, ZBP1, SLC44A1, DNAJC9, STXBP5, SAT1, SYTL3, MPP1, UBE2H, SUN2, MRPS33, EIF4A1, CHN2, ERBB3, NOB1, CHMP2A, IRF2BP2, RNASE1, ANXA2, CDKN1B, SETD7, CHCHD6, NMD3, MAP2K1, HOXB2, CDC37, GDI1, KGD4, CZIB, BAIAP2, MRPS17, CASP1, LPIN2, LRRFIP2, ANKRD33B, RAB5A, KCNH2, MESD, ZBED8L, ARSK, IKZF3, HS3ST1, CCDC12, MIB1, YBX1, RPL27, IFNAR1, ZNF217, SOCS1, TYK2, MAP4K4, DDX46, CEBPG, HGSNAT, P4HB, ACTR3, AVEN, PAOX, RNF146, DYNLRB1, SOCS3, DUSP1, SERGEF, OSTM1, DDX41, RBX1, NBR1, POLE4, MINDY1, SHPRH, LEMD3, YWHAE, PAG1, POLR1D, CDYL, EMD, PRMT9, USP28, SCIN, GALNT11, TCTN2, ULK2, RIOK1, NFATC2, ZCRB1, ARRB1, NDUFS6, COTL1, ACAD10, TPCN1, THUMPD2, TRABD, RIOK3, LZTR1, CREM, HACD2, PCNX4, ACTR2, RBM26, NHP2, MTR, ST13, SNX29, NFIL3, TRIP10, MPHOSPH10, COMMD6, MTPN, APOL2, GCSAML, EIF2AK3, SPG11, SF1, GSPT1, SCLT1, GNPNAT1, TNS1, ACE, PEBP1, UBQLN2, UBL7, PAK3, CAAP1, CRIP1, KMT2E, TRAF3, GLT8D1, MGAT1, CBR1, HDC, NDUFA9, SFXN4, PLAAT4, MTERF4, ANAPC4, HADHA, NSFL1C, BCL2L13, HAUS6, RGCC, FAM241A, GOLGA7, ARMCX1, FBXL5, PTGER4, CSF1, VMA22, MTAP, RAB14, RPL26, NFKBID, ELOVL5, PLP2, ITCH, NHSL3, RAP1B, U2SURP, ATG101, SHISA6, CD69, LRRC8C, SCAMP3, RAB44, PGBD5, FBXO9, TAPBPL, STRAP, SESN1, OSER1, CIAO3, PEAK1, CFD, VCP, SNAPC2, LDLRAD4, ZBTB11, ATP5F1C, PSPC1, PNMA1, S100A4, WDR44, LARP4B, MGAT4A, SRSF10, TTC32, FDFT1, NUMA1, STIP1, MCU, HUWE1, GMPS, GON7, SERTAD2, CSNK1G3, SLC39A3, DNAJB12, CMSS1, KDM1A, TM2D3, RARRES1, CPNE3, ABCC1, PIP4K2A, GTF2H5, ASB3, SNRPN, PUM3, STT3A, GLRX5, JADE2, CIB1, TCF25, NT5DC2, MAP2K3, MRPS18C, MED17, ATF4, TOM1, MIPEP, ATOX1, HTT, FUOM, UBE2V1, RNF149, STAT1, CGAS, ZNF22, HIRA, SLC38A9, PTPRCAP, TRAPPC3, PRXL2A, EIF2B3, NDUFC2, SHOC2, GRID2, DRAP1, QTGAL, MX1, FTO, TP53RK, PLAAT3, RALGAPA1, SETD3, SMAD2, CCNK, NSF, PFKFB3, MORF4L2, EML3, TMEM238, ZHX2, RTL8B, UBAP1, PYCARD, PPP2R5A, VAMP5, DBI, SLC66A2, PAFAH2, LBR, RRP15, LEPROT, AXIN1, SNRPC, SLC25A10, ALOX5, RGS18, IVNS1ABP, SLC9A7, POLH, NDEL1, CHCHD3, FCGR1A, SETD5, MT-ND3, TRA2B, OGDH, NEMF, ZNF655, PI4K2A, VPS11, MZT2B, SCAF11, NSUN6, GID8, WASHC3, NDFIP2, SLC6A6, TXNRD1, CCDC90B, SARS1, DNAJC19, QKI, TGOLN2, PCNP, ESYT1, PHKG2, NPEPL1, SRSF1, SARAF, CNOT1, HEG1, RNF103, KCNAB2, CDK17, ISYNA1, EMID1, DGUOK, ZBTB44, CPSF6, ANKH, TRIM41, DNAJB9, RAB3GAP2, EIF3K, TGFB1, XPO7, EFNB2, NUP85, VEZT, SMURF1, RALY, UQCC2, ACSL1, USP37, VAMP8, MARCHF8, B3GNT2, TMEM131, CITED1, NUP205, ANXA7, GNB2, SQSTM1, RUVBL1, ATP5PO, MET, ZYX, ERCC3, GNA15, TRAM1, SETDB2, CAND1, ERAP1, KLRG1, KLF4, KIAA1191, RGS2, HSPH1, THAP2, NOP10, SMARCA5, RFNG, CPEB4, TGS1, SLC33A1, ETF1, SEC11C, TRIM8, DOCK11, FBF1, SPAG7, CLIP4, RPS4X, ZMYM4, MRPL32, NVL, ASAP2, AP1S2, SP4, ACAP2, ANKRD28, DISC1, ITPKB, SNRPA1, PITPNB, KRTCAP2, CGGBP1, FAR1, CCT4, AARS1, PTPRE, SNRPB2, CD83, XPO1, DUSP6, ST3GAL1, MTMR10, ZBTB4, RASSF3, NIFK, ATP10D, SPART, H1-3, SMARCC1, PRG3, GTF3A, CHCHD7, SORBS3, SMARCA4, RFX5, MYDGF, GAS7, KIFC1, RPL3, STX11, BCL3, RBBP4, CDC14B, GBP3, GPBP1, ROMO1, RCC1L, MCRS1, PPIB, KANK2, ADORA2B, PLD1, TMX3, OAZ2, MXD1, CCT2, SSR3, TIGAR, BECN1, UBL4A, ABHD16A, RER1, DMPK, PNP, ZMAT1, TMEM242, ANKZF1, UBE2K, GINM1, USP6NL, TGIF1, DNAJB1, GPATCH2, SERINC5, BBS9, ZNF121, AHNAK2, IMMT, IFFO2, SEM1, MYLIP, MOV10, KHDRBS1, RELB, SERPINB1, BUB3, CHID1, TBC1D13, TOX4, OXSM, SP100, POLR3H, GSTO1, TRPC4AP, FRS2, ICE1, NDUFB2, INTS6L, LPCAT2, DCTN4, MAPK1, ALOX5AP, RP9, SKAP2, RIC1, NARS2, SDCCAG8, FLNA, CLTA, FOXK2, RAF1, SLC22A15, ITGB2, RBM15B, APBB1IP, TNRC6A, BATF, SCCPDH, FGFR1, HNRNPDL, FCER1A, IFIT3, UBE4A, PPIL4, SYNRG, CARNMT1, ATF3, B4GALT1, MANBA, MTCL1, IQSEC1, PPM1H, SLCO4A1, TCIRG1, RASSF5, PRADC1, MADD, ERP44, EMILIN2, CEP44, BRD9, GET1, TRIM33, ELMOD3, HOXB4, BLMH, PIN1, TSACC, PRDX4, LYST, SNX17, ARHGAP31, SPTBN1, COA6, ARNT, DDA1, ELL2, HEXA, CTBP2, WDSUB1, SIPA1L3, MRPL24, WWP1, FBXW2, BIRC6, PLEKHA6, ERN1, DENND3, LUC7L3, NDUFB8, SLC38A11, GPALPP1, MED31, NFATC3, BAZ1A, STAG2, MOXD1, CALCRL, SIPA1L2, NUB1, MPZL1, ZNF451, PTGS2, LIMD2, TRAF1, BRD7, MAX, CLIC5, TIPE2, ITGA5, PSMD1, TMED4, BCL2

Column: ppat.1012456.s012.xlsx-Myofibroblast-Unnamed_0
Genes (186): ZC3H10, GADD45G, ANXA4, RBPMS, LMO4, CCNL1, B2M, CSRNP1, USP9Y, CEBPD, LURAP1L, CLEC3B, GEM, ZFP36L2, EFNA5, ELL2, AHNAK, APOC1, CCN1, RPL22L1, SCN4B, JUND, FN1, SQSTM1, FAM162B, CCDC3, NDUFB2, HSPA8, STAT3, MYLIP, USE1, MT-CO3, PLXDC2, GUCY1A2, NEBL, CCNH, MT2A, TIMP1, RPL35, PRPF31, MT-CO2, MT-ATP8, FKBP5, SERPINB1, KLF9, AKAP12, POSTN, FOXO3, HBB, ADORA2B, SKIL, UBB, TRIB1, PF4V1, MAFF, IER3, DDX3X, CD74, EGR1, ATF3, CCL2, SLIT3, PIM3, PARK7, CLU, C11orf96, MT-CO1, CEBPB, COL1A2, MDK, ZFP36, AREG, RPSA, COL1A1, PM20D2, FOS, APOE, PHEX, ENC1, SRP14, JUNB, MT-ND4L, RPS4X, CEP112, ARHGDIB, MT-ND4, NXPE3, MCL1, ETS2, SLC2A3, F2R, GLUL, CXCL14, CD44, KLF10, FOSB, BHLHE40, PDIA3, FLRT3, CCN5, GADD45B, APP, RGS16, RGCC, NR4A1, BTG1, SPRY1, RPS29, GADD45A, DDX3Y, ITGA8, COL3A1, MATN2, SFTPC, NR4A2, DOCK6, MYL9, ADH1B, SGCZ, RASL12, ECRG4, COXFA4, RPS20, SOD2, SRSF5, MMP19, THBS2, IGF2, WSB1, NID1, CH25H, DUSP1, THY1, PODN, ACTA2, ZBTB16, TPM1, ADAMTS1, CHIC2, NSG1, PRDX6, RPL37A, SFRP4, OSMR, CDKN1A, IGFBP5, LUM, TSC22D3, RPL28, NFKBIA, SERPINH1, QSOX1, NR4A3, RPS4Y1, SOCS3, COCH, SAMTOR, HELB, NFIL3, NDRG2, DMD, MT1X, NET1, TSC22D2, LEPR, RPS4Y2, TNNC1, BTG2, HS3ST1, HSPB1, NRG3, SAMD4A, MICB, ADIRF, ZNF804A, IGFBP7, ANTXR1, MT-ATP6, MT-ND2, THBS1, RBFOX1, SERTAD1, ID3, CALR, SLIRP, FBLN1

Column: ppat.1012456.s012.xlsx-Neurtrophils-Unnamed_0
Genes (603): TRPM7, CASS4, ATP11A, SLMAP, SRPRA, ATP9B, LASP1, GIT2, RPL4, TMEM154, APOBR, PGAM1, LILRA3, SENP2, POLD4, DEF8, ZNFX1, BID, PPP2R2A, SFTPA1, ZFAND6, CD14, RALBP1, S100A10, CERK, ATP6V0A1, SAMSN1, ZNHIT1, CSF2RB, PLEKHO1, RPS6, ADAM19, UBR4, PRR14L, TAGLN2, RAPGEF1, EIF4A2, MCTP2, NECAP1, TUBA1A, SDHB, PSMB8, RPL12, RPL10A, RERE, CSNK1G3, DYNC1I1, JAZF1, MARCKS, ATG2A, LCP2, ACTB, IL4R, DRC12, USP36, RASGRP2, EFHD2, ELL, CFLAR, LAMTOR2, IFIT3, RAB3D, OXSR1, PLSCR1, MARK2, RPS4Y1, AOAH, BCL10, RNF7, DDIT4, PRPF31, FGFR1OP2, RHOB, HSD17B11, RBPMS, TPI1, CDC42, AZIN1, UIMC1, DAW1, MAPK3, CHCHD2, CDC5L, EYA3, FGR, FGD4, YWHAZ, UQCRQ, IKBIP, XRCC4, PLEK, GNB1, WTAP, ASF1B, ZHX2, NXPE3, FLOT1, ARHGEF6, CXCR1, DNM2, CEBPD, GALNT3, JTB, AKNA, FCAR, FOS, CNN2, CERT1, MT-CO3, PTGES3, LRCH4, SPARC, STAT1, ANKRD11, JUNB, RAB7A, CLEC2B, PCGF5, RPL28, EMB, POR, GCN1, CAPG, COX7B, BCAS3, RBM23, RABGEF1, SLC15A3, ACSL4, BLTP1, FOXN3, LFNG, SFTPB, SLC43A2, DIP2A, OSTF1, RTF1, RPL19, CWC15, TNFAIP3, RPS26, FNDC3B, CTSS, GLIPR2, LIMK2, SKAP2, LILRA6, HMGB2, STAT5A, WDR83OS, IRF1, PADI4, MID1IP1, GADD45B, GLTP, RICTOR, RPL5, RXRA, NR1H2, ANXA11, RGS19, RPL24, ARHGAP30, MAT2B, CLINT1, MAP3K8, PSME4, ASAP1, PARP14, SYN2, HNRNPL, JUND, CERS6, HOOK3, TMEM167A, GK5, NDUFB2, NCOA3, TNFRSF1B, ZC3H12A, CPD, HSPB1, MAP3K5, CAV1, HIVEP1, PLEKHB2, NUDT3, BCL3, PLEKHG3, S100A12, HSBP1, WBP1L, MRFAP1, SPAG9, ELL2, BACH2, IL1R1, BST2, MICU1, CMTM6, MT-ND4, LYZ, IFI16, SP3, CYRIA, CAT, PAK1, B4GALT5, STYXL1, RPS13, RPL13, HMGB1, RBM38, CELSR1, TG, CDC37, UBE2L6, EHD1, DGKG, IPCEF1, IRAK2, ADAM8, TXNRD1, SAFB, DDX24, ARHGAP9, OXR1, TSLIG3C, LAT2, GPR137B, DYNLRB1, HSH2D, AP2A1, MOB4, ACTG1, VCAN, NME2, RPS20, CSRNP1, SPARCL1, AGK, MAP2K3, TCF25, PDE8A, APOBEC3A, GPR132, PFKFB3, ANP32A, ADORA2B, IL13RA1, RNF19B, TSPO, HCK, PECAM1, S100A8, PI16, ATP6V1C1, DIP2B, PPM1F, CELA2B, PSEN1, PIAS1, TAGAP, BTG1, N4BP1, CRYBG1, IFIT2, EAF1, RUBCNL, VAV1, IRAK3, AKAP17A, TPK1, PTAFR, NDRG1, SLC11A1, IRF9, SSH2, LMO2, ZNF292, NBN, ANKRD17, MGAM, RBM47, CREM, MT-CO1, ASH1L, ARHGAP24, SCAMP5, MTMR14, KLHL2, MT-ATP8, OGA, MGP, PARP6, PGLYRP1, TRA2A, FARS2, LSM10, TM9SF2, TGFBR1, PTBP3, RPLP1, PTPRE, SELENOK, CCRL2, COXFA4L3, RPS24, IL1R2, IGSF6, PELI1, CD48, ATG12, SQSTM1, PLK3, BAZ1A, IL1B, DYSF, SAMTOR, PITPNA, PRDX6, PTGS2, COMMD6, ADIRF, RCOR1, IST1, SEPHS2, CALCRL, MMP9, TBL1XR1, CUX1, NT5C2, MXD1, CSDE1, TNFSF13B, KCTD12, AGO2, NUP98, RPS6KA2, CEP85, PTEN, ARFGAP3, USP8, LPCAT1, GPR141, IFI27, ARHGAP15, MT-ND4L, RAB21, BASP1, ZFP36, ITM2B, NIBAN1, GABARAPL2, GSAP, ALOX5AP, G6PD, PPP1R35, PIK3AP1, TMEM43, ERO1B, RHOA, RPL32, SNX18, RPS2, FTH1, ELOVL5, PLAC8, RGS5, CACUL1, REEP5, RAB6A, APBB2, CHRNE, RNF181, SERPINE2, RIGI, BRK1, ZC3H10, CMIP, RAD21, GLRX, RAB11FIP1, FUT7, STAMBPL1, FES, EEF2, DUSP1, USP28, RGS6, EWSR1, MT-ND2, WDR26, IRF7, SWAP70, XYLT1, SNX9, CD44, PDZD8, CCNDBP1, PLAUR, TPM3, CXCL8, HSP90B1, B2M, RPS11, SEC62, SYTL3, CD58, ARHGEF2, ETS2, SEC24B, GPBAR1, RLF, SLC29A1, KDM6B, PVRIG, C3AR1, JAK2, ADD3, CCL4L1, ARL5B, MAST3, GAPDH, RPS8, NAIP, KIF13A, RAB8B, POLR1H, IFI6, PSMB9, CYLD, TECPR2, TRIP12, LYN, P2RY13, DGAT2, CEP120, PTPN1, RNF213, FTL, UBB, MT-ATP6, MYD88, SEMA4A, DNAJB1, STX3, VPS9D1, EMD, IFNGR2, S100A9, SLC35E3, TNFRSF10B, IFIT1, TRIM22, PM20D2, PRIMPOL, SBDS, GRB2, HPGD, FXYD5, CASP3, AIM2, MAP4K4, MRI1, CNST, RGS2, RBMS1, MEFV, ARHGAP26, LST1, GPR65, TSG101, RPSA, SLC12A6, SNX2, P2RY8, RILPL2, PAIP2, SRRM2, RESF1, CAMP, WFS1, SF3A1, JUN, BTG2, ARHGAP25, YPEL5, UBALD2, PHACTR1, HNRNPA1, TM7SF3, ZDHHC18, ATP1B3, NDUFA1, ABCA1, CBL, MEPCE, NLRC5, WLS, NFKB1, GBP3, LAMTOR3, DDX39B, ATP13A3, UPP1, GALNT11, BCL2A1, EVI5, CREBBP, ATP2B1, H2AC20, RAD51B, SERPINB1, CREG1, NOP10, HLX, CCPG1, PTX3, PICALM, EVI2B, NCF1, DENND3, MTCH1, FGL2, IER3, HSPA8, PLCB2, GSTM4, SLC9A7, ISG20, DHRS9, MT-CO2, TRIB1, PRKAR1A, IFI27L2, RIT1, RPL13A, AP1G1, IL1RN, APLP2, COX5B, FGD3, ADK, H2AC6, ITPR2, NHERF1, PZP, ZFP36L1, CCNL1, NFE2, TMOD3, HSP90AA1, PPP1R15A, NFKBIA, ATP2B4, GTF2B, DDX3Y, FBP1, NPC2, FBXO34, TRAM1, HBP1, DYNLT1, CFL1, DENND5A, RIPOR2, UBR1, DMXL2, OGFRL1, SNRNP70, HMOX2, DAPK1, TANK, ZEB2, NFKBID, ZNF506, PIK3R5, CLEC4E, PPIA, CD74, DGCR2, MIDN, SARAF, ATP5PO, EPSTI1, RNASE6, REL, SF3B1, KMT2E, SMIM14, DACH1, PLBD1, SHCBP1, CASP4, DNAJA1, SOD2, CLEC4A, RAMP3, RSRP1, KATNBL1, FOSL2, PIK3R1

Column: ppat.1012456.s012.xlsx-NK_cells-Unnamed_0
Genes (183): MZT2B, RPL35, MT-ATP8, MOB4, RPS4Y1, CAMK4, RBPMS, RUNX3, ITM2C, CLNK, SYTL3, ZYX, TIMP1, CEP85, LDHA, LTB, HEG1, CPD, LIMS1, PCED1B, ZC3H10, FTH1, XCL1, UPP1, OSBPL5, EZR, HSPD1, PAG1, INPP4B, BEAN1, ADORA2B, MT-CYB, LYAR, CCR3, CPT1A, GTF2H5, PDGFRB, TENT4B, SSBP4, PLAC8, TBC1D10A, SELPLG, MCUB, PAOX, LIMD2, CALY, PPIA, PDIA3, VEGFA, LAIR1, MT-ATP6, SLFN12L, DNAJB1, PIGT, CD151, JUNB, CSRNP1, FCMR, GRK5, MYO1D, ATM, SAMTOR, FUOM, RPSA, RPS4Y2, SERPINA1, TLE1, IL7R, BACH2, ITGAX, DENND2D, RPL22L1, FAR2, PDE8A, ACOT7, SERPINB6, GZMK, CHCHD2, ITGAM, NCOR2, MTSS1, IKZF2, SELL, MT-CO2, RPL23A, CMC1, FGFBP2, ORAI1, CD69, PECAM1, GPR183, EIF1AY, GPBAR1, FOS, ALOX5AP, AKT3, ATP5PO, AFF3, CXCR3, MT-CO1, SNRPG, UTY, CTSW, TNFAIP3, MT-ND4, METRNL, VAV3, COTL1, MT-ND6, TAGAP, RPLP1, MRFAP1, BBLN, CD3E, H1-4, GPT2, CMA1, RNF149, CD74, INPP5D, TCF7, SAMD3, ZFP36, CD52, FLNA, SHISAL2A, PSMB9, VMA22, APOL2, CDK17, EIF3G, MPP7, GSTM4, TAGLN2, MT-ND2, MT-ND4L, FCRL6, GZMM, LAT2, ADGRE2, TGFBR2, TBC1D10B, BANK1, MT-CO3, RPS18, DUSP5, FKBP5, TYROBP, SAMSN1, CD3D, RPL28, CCL3, DDX3Y, SIRPG, CENPF, NR4A2, MT-ND3, CRTAM, CD2, MAP3K8, SYNE3, CD79A, MATK, DIRAS2, IFI6, CASP12, PTTG1IP, RPS24, OPLAH, ID2, COMT, MT-ND5, TGFB1, FYB1, ZBTB7A, NR4A1, LDB2, SPTAN1, ZFP36L2, MYO1E, AFAP1L2, CD44, CCL4L1

Column: ppat.1012456.s012.xlsx-Non-classical_Monocytes-Unnamed_0
Genes (436): ATP1B3, PCGF5, CD177, TMEM243, MRPL57, PSMA7, IL1B, ZFP36, AIF1, CTSZ, METRNL, CD74, RAC2, CLEC2B, EGR1, CTNNA1, ZFP36L1, RAMP2, AKIRIN2, CSF1R, EIF3B, GPR65, BIRC3, AFF4, TREX1, MYH9, MGP, MT-CO2, COXFA4L3, GIMAP6, AP1B1, AK3, PLAC8, FTH1, HES4, LCP1, RFX2, HK1, SHTN1, NAIP, MTSS2, HYAL2, CD81, INPP5A, CASP3, CITED2, PNPLA2, FBXO6, SERP1, TMTC2, PINK1, ANXA2, RENBP, LST1, SLC9A9, STAT1, RPS4Y1, EPB41L3, CXCL10, KLF4, EIF4G2, VMO1, CDK2AP2, RPL23A, SLX1A, ANKRD33B, G0S2, DIP2A, SMC3, ST13, EIF4E3, SREK1, HMGB2, LILRA6, HSBP1, IFIT3, HPCAL1, STK38, PRKCD, PRRC2C, ZSWIM6, VIPR1, IRF2BP2, ARHGAP18, PLP2, SH3BP5, ELOVL5, ZNF296, TAGLN2, KDM6A, SOD2, VWF, PDSS1, CDYL2, PFKL, AKR1B1, C1QB, FUOM, RNF150, RPS2, PAG1, LAP3, VCL, ABTB3, VAMP8, RASSF5, ATP7A, IFI27, MAP3K1, CNDP1, P2RY13, MT-ATP6, WDFY2, BCL2L11, NEU1, KAT6B, TACC1, SIGLEC6, B2M, MAFB, SH2B2, CD300A, IFIT2, CD180, BAG3, FIS1, CFD, TNFRSF21, SCAMP2, ZNF706, PLK2, USP34, LPGAT1, DLG1, ITM2B, ADGRB3, PPP3CA, DHX29, BCAP29, PNP, MT-CYB, INSIG1, LAMTOR5, KMO, PLVAP, NLRP3, MT-ND4, EPRS1, MZT2B, SPTLC2, MOB4, TRIM28, ATP6V1E1, CTSH, HNRNPU, SERPINB9, FCN3, HRH2, HSPB1, FNBP1, LILRA3, SERTAD1, FMNL1, CEBPD, BTG1, VAMP5, LIMS1, CAT, PFN1, BLVRB, COX6C, GAB2, TMEM100, DAZAP1, APOBEC3A, B4GALT5, DLD, CIMAP1B, SDHA, DYRK2, SNRK, CD68, FBXW5, GGNBP2, AGPAT2, DNAJB1, NINJ1, MRFAP1, PMAIP1, GNA13, PLD4, PTPN18, DPYSL2, PLEK, RBPMS, RSRP1, OSBPL11, YEATS2, UBE2L6, TNFSF13B, SAMTOR, SNRPG, PDCD1LG2, LGMN, CALCRL, MT1X, SLC5A10, LYZ, SMPDL3A, NINJ2, LIG1, FKBP5, EIF3L, KLF6, GLIPR1L2, GTF2H5, D2HGDH, ATP9B, MT-CO1, TRIR, ZC3H10, BAIAP2, PRDX1, HEBP2, LY86, EMC6, PTGIR, ANXA1, RPS24, CHMP2A, RNF5, PRR5L, RASSF2, DDX3X, IRF1, PVRIG, SIGLEC9, RPLP1, SEPTIN9, PALLD, LITAF, HRH1, ANKRD9, HEXB, POGK, TMSB10, FOXN3, MT-ATP8, GPC5, GLUL, CDC42EP2, CRIP1, MZT1, RNF167, ZFAND5, SGK1, CASP4, NDUFV2, SYNJ2BP, H2AC6, NDRG2, MT-ND5, ZFAND3, ADORA2B, ATP5F1E, LSM10, SLC25A38, GNG2, HSP90AA1, OGFRL1, MTREX, TMEM167A, SNX20, NUDT8, CNN2, LARP1, UBAP2, SUCNR1, GBP3, RPSA, EFL1, PAFAH1B2, HPGD, PIP4K2A, PARN, UMODL1, THAP10, ASAH1, STING1, PLCB1, MBP, CAV1, C1QC, PRKD2, NAGA, CD151, PIM3, MRPL41, PSMB9, CTSC, CCDC57, FOSL2, MT-ND6, PRPF38B, SYN2, CD9, SPN, CD63, LAIR1, CTSA, MEF2A, RPL37A, IVNS1ABP, ETS1, UHMK1, LTBR, DDB1, SNTB1, VTA1, RIPOR1, SH3TC1, RNASE6, RGS18, SELENOT, ZNF217, SLC2A3, CEP85, CD300C, MBNL2, CASP12, PLAAT4, PDIA3, EEF1A1, IPMK, BMPR2, PLCB2, RNASE1, NPC2, SLA, CBX6, USE1, TNF, ZNF267, JUN, ARHGAP29, SYN1, PDIA6, GDAP2, PTPN1, RPL35, MINDY4, RPL28, CHCHD2, CD48, GIMAP4, MAPKAPK2, C5AR1, OSM, RGCC, ADGRE2, RPA3, NCAPH, PFKFB3, ARID1A, LPL, LAMTOR2, MT-CO3, ID2, RNF144B, SAMD9L, MIDN, IDO1, ZNF326, IFI30, BRD4, CPT1A, PTGES3, HMGB1, TATDN3, KLF13, NR4A1, EPSTI1, ATP13A3, ISG15, PRDX6, PLAUR, HMOX1, SPTBN1, AZU1, PLSCR1, DDX3Y, DENND3, MT-ND2, CPVL, SCARB2, VIM, RPS4Y2, BST2, ADGRE1, SCCPDH, CPNE2, VDAC3, CSRNP1, CTSD, CASP1, APOL2, HSPA8, GPBAR1, TRABD, MT-ND3, MYLIP, EPAS1, FCER2, MPEG1, HSPD1, JUNB, NUMA1, H1-10, PTK2B, CD4, MT-ND4L, LILRA5, DEF6, SLC43A2, ETS2, PPP1R15A, MT1E, SLC47A1, RPS27L, PSMB8, NDUFC2, UBE2L3, PILRA, TPD52L2, TOMM7, CLEC7A
